Paper: PMC9325884
Source: Rummagene, which extracts columns of genes from supplementary tables. Genes are given as human symbols even where the study used another organism, and not in the table's order.

Column: 41467_2022_31446_MOESM7_ESM.xlsx-Table_S1-Affected_Gene
Genes (8): ALDH7A1 TSC1 NODAL GBA1 TSC2 ASL MYH7 SCN1A

Column: 41467_2022_31446_MOESM7_ESM.xlsx-Table_S2-Affected_Gene
Genes (7): ADAMTSL2 PCCA ALDOB OTC SCN2A SLC19A3 MT-ATP6

Column: 41467_2022_31446_MOESM7_ESM.xlsx-Table_S4-Gene_Affected
Genes (15): OTC G6PC1 CACNA1C PCCA DPAGT1 DBT AGL SLC25A20 ALDOB FBP1 GAA SLC37A4 GALK1 FAH CACNA1D

Column: 41467_2022_31446_MOESM4_ESM.xlsx-Table_S7_Final-Gene_Symbol
Caption: Informed by experience with the first 15 disease genes, a total of 56**3**  Supplementary Dataset 3
Genes (341): GLRA1 NR5A1 HESX1 VAMP1 CYP21A2 SMN1 LHX4 LIPA RPL27 MMAB FAH ETFB CBLIF PNPO PRF1 PGM3 HMGCL GFPT1 WAS PHGDH CPT1A ALPL IRAK4 SCN5A ATP6V0A4 AQP2 DBT KCNJ11 GPD1L PKD1 LAMTOR2 DSP XIAP HBA2 CD46 RPS27 COQ2 PAH CACNA1C RAB27A IL2RB PSPH SH2D1A FOXP3 NAGS ABCD4 GALE SCN3A C5 HBG2 TSC1 HLCS GAA COQ8A DGAT1 CD79A RPS28 SLC52A2 LHX3 MMACHC CHAT RPL11 HADHA F9 AHCY DKC1 CACNA1D FANCD2 GRIN2A HADH MYO9A FANCA DOK7 SLC5A7 BTK BLNK GATA1 SLC22A5 CASR MOCS1 HNF1A IGLL1 CD79B ACAT1 ITGB2 GATA6 ADA RPL35 EIF2AK3 DPAGT1 LYST BRCA2 CUBN ETFA STAT5B GCH1 FAS AGRN RFXANK F2 MC2R SLC25A15 SLX4 NBN PHEX SLC19A3 RPS24 KCNQ2 CYP11A1 CA5A STX11 CHRNA1 CTPS1 CPOX UNC13D STXBP2 PCCA SLC46A1 SLC37A4 AGL C9 FERMT3 MVK AMN HK1 MMUT RAPSN CBS NPC1 PDSS1 SLC39A8 NCF1 FBP1 PTF1A MMADHC ABCC8 RPL18 PCBD1 NNT RYR1 MCCC2 IL7R CFH SCN2A TBX19 ATP6V1B1 CD3E ACADM IL10RB RPL35A TNFRSF11A IVD ABCC9 DOCK8 GLRB DDC CHRNB1 AVPR2 GALT CXCR4 MAD2L2 INS RPL5 ADAMTS13 NEUROG3 HNF4A FLAD1 ETHE1 PLPBP NPC2 TTC7A UBE2T PTS CHRNE ACADVL RPS19 ABCC6 GCK SCN1A MNX1 SLC2A1 ASL NCF2 SLC6A5 GCDH ARPC1B COQ9 ACVRL1 ALDH7A1 GLIS3 CD3D GALK1 IL10RA ALDOB OTC TCN2 SLC5A1 FANCE SI LRP4 RPS17 GLUD1 PSAT1 COLQ COQ7 F13B ACAD9 NHEJ1 SERPINA1 GATA4 VPS45 ASS1 G6PD SCN8A SRP54 SLC16A1 RFX6 PIK3R1 PGM1 KCNQ1 SLC25A20 SLC25A13 PREPL F13A1 EFL1 SLC18A3 STAR F8 RAG2 SLC25A1 ALG14 QDPR CFHR1 IL2RG TH C3 CFP FOXN1 CFD MYH7 C6 CFB NR3C2 COQ4 CLCN7 SCNN1G PDSS2 COQ8B DCLRE1C PRKDC TSR2 CYBB CYP11B2 COL13A1 GAMT IDUA GUSB BTD PROP1 MMAA HBA1 CFI CHRND RPS26 CDKN1C ERCC4 SLC35A2 G6PC3 CYBA CYP17A1 MUSK NCF4 KDSR MCCC1 POR MYSM1 KCNT1 G6PC1 PMM2 DMD FANCF DLD SGPL1 ARG1 RPS7 AK2 MRAP JAK3 RFWD3 HSD3B2 ETFDH TCF3 SCNN1B POU1F1 MTR RPS15A HAX1 SLC52A3 C7 SCNN1A FANCI SBDS IER3IP1 MTRR TAT OXCT1 HCFC1 COQ6 CSF3R FANCB RPS10 PKLR RAG1 BCKDK UCP2 SCN4A RPS29 BRIP1 THBD FANCL ELANE RPL15 RPL26 FANCG GOT2 HPD SLC18A2 CFTR FOXA2 HADHB KCNJ8 SLC13A5 CPS1 ENPP1 FANCC CYP11B1 PKD2 SNAP25 LMBRD1 PRRT2 TSC2

Column: 41467_2022_31446_MOESM2_ESM.xlsx-Sheet1-Gene_Symbol
Caption: Second, we identified 358 genes associated with 563 genetic diseases, representing 8% of 7**1**  Supplementary Dataset 1
Genes (351): COLQ BCKDHB IRAK4 SLC25A20 IL2RG RPL27 BCKDHA HADHA STX11 MVK INS ARPC1B DLD CPT1A CYP17A1 SCN5A CHRNE SRP54 ERCC4 RFWD3 SCN2A MOCS1 TAT GAMT CDKN1C LYST STAT5B KCNT1 WAS EFL1 ETHE1 RFXANK GUSB CD79A ABCC6 STAR F13B FLAD1 BLNK COQ8A SH2D1A CFHR1 HLCS GATA6 NPC1 TBX19 PGM3 MYO9A MMADHC COQ6 HCFC1 GLUD1 CPOX PCCB PMM2 NNT PCBD1 RAB27A FERMT3 NCF4 RYR1 RPS10 MMUT ADAMTS13 NHEJ1 C8A SCNN1B LRP4 COQ8B MYH7 CHRND ETFDH CD79B NCF2 QDPR KCNJ11 CD46 ELANE MNX1 C8B F8 AGRN THBD SMN1 ABCD4 CASR HESX1 MAD2L2 PRDX1 KCNQ1 AGL RPS19 SLC25A13 HAX1 ALDH7A1 DGAT1 GATA4 BRCA2 HNF1A SLC18A2 FANCB SLC39A8 RAG1 POU1F1 GLRA1 SLC2A1 RPS24 TSC1 RFX6 MMAA OXCT1 IDUA ASL ACAD9 RPL35A G6PC3 AK2 RPS17 ACAT1 SERPINA1 RPL15 LHX4 SLC5A7 COQ9 F2 ETFA PHEX LIPA HPD DOCK8 PSPH MTRR FOXA2 IER3IP1 CYP11B2 CYP21A2 SCNN1G NR5A1 PAH PYGM C5 SLC37A4 G6PC1 CUBN GATA1 CTPS1 OTC SCN3A DKC1 AVPR2 COL13A1 RPS29 POR VPS45 CFH SLC52A3 NBN MC2R PKD2 SGPL1 CYP11B1 HBG2 PSAT1 PNPO PROP1 IL7R TCF3 FANCA ALPL NR3C2 TSC2 BCKDK SLC46A1 PRKDC SLC35A2 CD3D GPD1L MRAP C9 BRIP1 PKLR LRRC8A PRRT2 FBP1 KDSR ITGB2 FANCD2 CBS FANCI VAMP1 SCNN1A DPAGT1 F9 NEUROG3 FANCE RPS7 SLX4 TNFRSF11A FOXN1 IGLL1 AMN TCN2 CYBB SLC6A5 FAH RPS26 SCN1A TSR2 RPL18 FANCG IVD KCNQ2 HSD3B2 CPS1 IL2RB MMACHC LAMTOR2 DDC HK1 ARG1 CXCR4 MCCC2 PTS ACADVL SLC5A1 CFB SLC52A2 CACNA1C ACADM CFTR PREPL GLIS3 CACNA1D ATP6V1B1 SLC16A1 AQP2 PIK3R1 RAPSN HNF4A COQ4 SLC18A3 PHGDH GALT MMAB SCN8A IL10RB SBDS CFP F13A1 PKD1 DOK7 C6 ABCC9 C2 PRF1 FANCF PDSS2 LHX3 GCDH CYBA SLC25A15 FAS EIF2AK3 JAK3 NAGS G6PD PTF1A CFD CYP11A1 HBA1 PDSS1 GALK1 GALE MCCC1 CFI SLC25A1 COQ7 ENPP1 SCN4A ALDOB CBLIF UCP2 GCH1 PLPBP GOT2 GCK SNAP25 BTK NCF1 ACVRL1 ADA FOXP3 RPL35 ABCD1 C3 RPS27 CHRNB1 SI HMGCL CSF3R FANCC RPL11 CHRNA1 IL10RA NPC2 DMD GLRB STXBP2 SLC19A3 BTD RPL5 DCLRE1C GAA HBA2 TTC7A PGM1 DSP UBE2T LMBRD1 ASS1 CD3E MYSM1 UNC13D SLC13A5 RPS28 ATP6V0A4 RPL26 FANCL CHAT RPS15A RAG2 CA5A ETFB PCCA SLC22A5 MTR GRIN2A GFPT1 C7 AHCY DBT COQ2 ALG14 XIAP TH HADH CPT2 MUSK CLCN7 ABCC8 HADHB
